Paper: PMC8670923
Source: Rummagene, which extracts columns of genes from supplementary tables. Genes are given as human symbols even where the study used another organism, and not in the table's order.

Column: ECAM2021-9911286.nxml--Gene
Caption: Data were normalized to GAPDH. The primers used in this study are shown in **Table 1**  The primer sequences for real-time PCRCXCL1HIF1AIL-6MMP3NOX4PTGS2GAPDH
Genes (7): MMP3 PTGS2 NOX4 CXCL1 GAPDH IL6 HIF1A
